Paper: PMC8795906
Source: Rummagene, which extracts columns of genes from supplementary tables. Genes are given as human symbols even where the study used another organism, and not in the table's order.

Column: Table_1.docx-0-Gene; Table_1.docx-1-Gene
Caption: risk of prostate cancer in the placebo and finasteride arms are shown separately in **Supplemental Tables S1, S2**  Click here for additional data file
Genes (12): XRCC3, NOS3, APEX1, GSTA1, OGG1, GSTP1, ERCC4, LIG3, XRCC1, SOD2, NQO1, ERCC2
